Paper: PMC11413327
Gene lists read by software from the paper's tables and supplementary files (Rummagene). Names were converted to human gene symbols, whatever the organism studied; row order is not kept.

Column: 41408_2024_Article_1143.nxml-Table_3-Mutation
Genes (11): ASXL1, IDH1, TP53, IDH2, DNMT3A, NRAS, RUNX1, NPM1, CEBPA, KIT, TET2
